Paper: PMC6419328
Gene lists read by software from the paper's tables and supplementary files (Rummagene). Names were converted to human gene symbols, whatever the organism studied; row order is not kept.

Column: 12859_2019_2622_MOESM1_ESM.xlsx-Sheet1-Unnamed_4
Caption: deletions that overlapped across all samples were WDR63 (a WD repeat in domain 63), VPS**1**  Locations for genes within cTOH regions that also harbor indels. (XLSX 14 kb)
Genes (32): AAGAB, AK8, AMZ1, B4GALT6, CEMIP2, DNAI3, EOMES, GNA12, HNF4G, IQCE, IQCH, KAT2B, LAMC3, LRRC49, MCOLN2, METTL1, MIA2, MON2, NDUFAF5, NUP214, RBMS3, RFK, SBSPON, SDK1, SEC23A, SLC25A21, SNX8, TLE1, TMEM165, TTYH3, USP15, VPS13B
